Source: Rummagene, which extracts columns of genes from supplementary tables. Genes are given as human symbols even where the study used another organism, and not in the table's order.

Genes (110): ABT1 ADAR ANXA2 APEX1 BMS1 BOP1 BYSL DDX10 DDX17 DDX18 DDX21 DDX27 DDX31 DDX47 DDX5 DDX52 DDX56 DHX9 DIMT1 DKC1 EBNA1BP2 EEF1A1 EIF2S1 EIF4A3 EIF6 EMG1 EXOSC1 EXOSC2 EXOSC3 EXOSC4 EXOSC7 EXOSC8 FBL GAR1 H1-1 H1-10 H1-2 H1-5 H2BC15 H3C14 H4C1 HEATR1 HNRNPA1 HNRNPA2B1 HNRNPM IMP4 LARP7 LMNA LYAR MACROH2A1 MTREX MYBBP1A NAT10 NGDN NIFK NOC2L NOL12 NOP14 NOP56 NOP58 NPM1 NUCLEOLIN PARP1 PCBP2 PDCD11 PES1 POLR1E PPIB PPP1CA PPP1CC PWP2 RCL1 RFC5 RPF2 RPL10 RPL10A RPL13 RPL13A RPL14 RPL17 RPL18 RPL18A RPL23 RPL3 RPL6 RPL7 RPL7A RPL7L1 RPP30 RPS14 RPS3 RPS4X RPS5 RPS6 RPS8 RPS9 RRP12 RRP9 RSL1D1 SEPTIN7 SURF6 UTP11 UTP15 UTP20 UTP3 UTP4 VDAC2 VIM WDR12 WDR3
Column: mmc4.xls-1-D_Mascot-Protein_identification_by_Mascot_database_serach_from_1-D_fractionated_samples
Caption: both Mascot and GPM search, identified a total of 311 proteins in bovine nucleoli (**Table S1**)  Tables S1-S3; Figures S1 and S2

Genes (124): ABT1 AMDHD2 ANXA2 APEX1 ARPC1B BMS1 BYSL CEBPZ DDX10 DDX17 DDX21 DDX31 DDX47 DDX5 DDX52 DDX56 DHX37 DHX9 DKC1 EEF1A2 EIF2S1 EIF6 EMG1 EXOSC1 EXOSC2 EXOSC3 EXOSC4 EXOSC5 EXOSC7 EXOSC8 FBL FTSJ3 GAR1 GNL3 GTPBP4 H1-1 H1-10 H1-2 H1-3 H1-5 H2BC15 H3C13 H4C1 HEATR1 HNRNPA1 HNRNPA2B1 HNRNPH3 HNRNPM ILF3 IMP3 IMP4 KPNA2 KRR1 LARP7 LYAR MACROH2A1 MYBBP1A NAT10 NIFK NOC2L NOL10 NOL12 NOL6 NOLC1 NONO NOP14 NOP56 NOP58 NPM1 NSA2 NUCLEOLIN NVL PARP1 PCBP2 PDCD11 POLR1A POLR1G POLR2E PPAN PPIB PPP1CB PPP1CC PRX PWP2 RCL1 REXO4 RFC4 RFC5 RPF2 RPL10A RPL11 RPL13A RPL14 RPL15 RPL17 RPL18 RPL18A RPL23A RPL4 RPL6 RPL7 RPL7A RPL8 RPL9 RPS14 RPS6 RPS8 RSL1D1 SEPTIN7 SNU13 SURF6 TBL3 UTP11 UTP15 UTP20 UTP3 VDAC1 VDAC2 VIM WDR12 WDR3 WDR36 WDR46 ZCCHC9
Column: mmc4.xls-1-D_GPM-Protein_identification_by_GPM_database_serach_from_1-D_fractionated_samples
Caption: both Mascot and GPM search, identified a total of 311 proteins in bovine nucleoli (**Table S1**)  Tables S1-S3; Figures S1 and S2

Genes (207): AATF ACTB ACTR3 ADAR ANXA2 ARPC2 ARPC5L ATP5F1B BMS1 BOP1 BYSL CALM1 CBX5 CCAR1 CEBPZ CSNK2B CTNNBL1 DCAF13 DDX10 DDX17 DDX18 DDX21 DDX24 DDX27 DDX31 DDX3X DDX47 DDX5 DDX50 DDX51 DDX52 DDX54 DDX56 DHX15 DHX37 DHX9 DKC1 DNTTIP2 DYRK1B EBNA1BP2 EEF1A1 EIF2S2 EIF6 EMG1 EXOSC1 EXOSC2 EXOSC6 EXOSC8 EXOSC9 FBL FTSJ3 FUS GAR1 GNL3 GNL3L GTPBP4 H1-10 H1-2 H2AC21 H2AC4 H2BC15 H3C13 H3C14 H4C1 HEATR1 HNRNPK HNRNPM HSD17B4 ILF2 ILF3 ISG20L2 KDM2A KRR1 LARP7 LAS1L LRRC59 LYAR MAK16 MCM3 MCM6 MDN1 METAP1 MKI67 MPHOSPH10 MTREX MYBBP1A NAT10 NGDN NHP2 NIFK NIP7 NOC2L NOC3L NOC4L NOL10 NOL11 NOL6 NOL8 NOLC1 NOM1 NONO NOP10 NOP14 NOP53 NOP56 NOP58 NPM1 NUCLEOLIN PARP1 PARVA PCBP1 PCBP2 PDCD11 PELP1 PES1 POLR1A POLR1B POLR1C POLR1E POLR1F POLR1G POP1 PPAN PPIB PPP1CA PSPC1 PUM3 PWP1 PWP2 RBM19 RBM28 RCC2 RPF1 RPL10 RPL10A RPL11 RPL12 RPL13 RPL15 RPL17 RPL18 RPL19 RPL22 RPL23 RPL27 RPL27A RPL3 RPL30 RPL31 RPL32 RPL34 RPL4 RPL6 RPL7A RPL7L1 RPL8 RPL9 RPP30 RPS12 RPS13 RPS14 RPS28 RPS3A RPS5 RPS6 RPS7 RPS8 RRP1B RRP8 RRP9 RRS1 RSL1D1 S100A10 SFPQ SMC3 SMC6 SMURF2 SND1 SNRPD2 SNRPE SNU13 SRSF5 SSRP1 SURF6 TBL3 TCOF1 UBTF USP36 UTP11 UTP14A UTP15 UTP18 UTP20 UTP3 UTP4 UTP6 VIM WDR1 WDR12 WDR18 WDR3 WDR36 WDR43 WDR46 WDR74 WDR75 ZNF593
Column: mmc4.xls-SCX_Mascot-Protein_identification_by_Mascot_databse_search_from_SCX_fractionated_samples
Caption: both Mascot and GPM search, identified a total of 311 proteins in bovine nucleoli (**Table S1**)  Tables S1-S3; Figures S1 and S2

Genes (223): AATF ACTB ACTR3 ADAR ANXA2 ARPC2 ARPC5L ATP5F1A ATP5F1B BMS1 BOP1 BRIX1 BYSL CEBPZ CTNNBL1 DCAF13 DDX10 DDX17 DDX18 DDX21 DDX24 DDX27 DDX31 DDX3X DDX47 DDX49 DDX5 DDX50 DDX51 DDX52 DDX54 DDX56 DHX37 DHX9 DIMT1 DKC1 DNTTIP2 EBNA1BP2 EEF1A1 EIF2S1 EIF2S2 EIF4A3 EIF6 EMG1 ESF1 EXOSC1 EXOSC10 EXOSC2 EXOSC4 EXOSC6 EXOSC7 EXOSC8 EXOSC9 FAM120B FBL FTSJ3 GAR1 GNL3 GNL3L GRWD1 GTF2H2 GTPBP4 H1-2 H2AC1 H2AC4 H2AZ1 H2BC15 H4C1 HEATR1 HMGN1 HMGN4 HNRNPK HNRNPM HNRNPR HNRNPU HP1BP3 HSD17B4 ILF2 ILF3 ISG20L2 KDM2A KRR1 LAS1L LYAR MAK16 MAP4 MCM3 MCM6 MDN1 METAP1 MKI67 MPHOSPH10 MTREX MYBBP1A NAT10 NGDN NIFK NIP7 NKRF NOC2L NOC3L NOC4L NOL10 NOL11 NOL6 NOL8 NOLC1 NOM1 NONO NOP14 NOP53 NOP56 NOP58 NPM1 NSA2 NUCLEOLIN PA2G4 PAK1IP1 PARN PARP1 PARVA PCBP2 PDCD11 PELP1 PES1 POLR1A POLR1B POLR1C POLR1E POLR1F POLR1G POP1 PPAN PPIB PPP1CB PSPC1 PTBP1 PWP1 PWP2 RBM19 RBM28 RBM34 RCC2 RCL1 REXO4 RPF1 RPL10A RPL11 RPL12 RPL13A RPL15 RPL18 RPL19 RPL22 RPL23 RPL27 RPL27A RPL3 RPL30 RPL31 RPL32 RPL3L RPL4 RPL5 RPL6 RPL7 RPL7A RPL8 RPL9 RPP30 RPS11 RPS12 RPS13 RPS14 RPS17 RPS28 RPS3A RPS5 RPS6 RPS8 RRP12 RRP15 RRP1B RRP8 RRP9 RRS1 RSL1D1 S100A10 SEPTIN2 SEPTIN5 SEPTIN7 SFPQ SMC6 SMURF2 SNU13 SORBS2 SRSF5 SSRP1 SURF6 TBL3 TCOF1 TOP1 UBTF URB2 USP36 UTP11 UTP14A UTP15 UTP18 UTP20 UTP3 UTP4 UTP6 VIM WDR12 WDR18 WDR36 WDR43 WDR46 WDR74 WDR75 ZNF593 ZNF706
Column: mmc4.xls-SCX_GPM-Protein_identification_by_GPM_databse_search_from_SCX_fractionated_samples
Caption: both Mascot and GPM search, identified a total of 311 proteins in bovine nucleoli (**Table S1**)  Tables S1-S3; Figures S1 and S2

Paper: PMC5054126
